Paper: PMC6257611
Source: Rummagene, which extracts columns of genes from supplementary tables. Genes are given as human symbols even where the study used another organism, and not in the table's order.

Column: etm-16-06-5215.nxml--Gene
Caption: calculated by the 2−ΔΔCq method (17). The sequences of the primers are presented in **Table I**  Reverse transcription-quantitative polymerase chain reaction primer sequencesLASP2c-Mycc-JunCCND1CTLA4LEF1TCF1AXIN2GAPDH
Genes (9): HNF1A, CCND1, LEF1, NEBL, CTLA4, MYC, GAPDH, JUN, AXIN2
